Source: Rummagene, which extracts columns of genes from supplementary tables. Genes are given as human symbols even where the study used another organism, and not in the table's order.

Genes (114): ABHD14B, ACSL5, ACY3, ADCYAP1R1, AGR2, ALG14, ANKRD65, ANXA2, AQP5, ARRDC1, B4GALNT3, BCL2L15, BORCS7, C9orf152, CABCOCO1, CD63, CEACAM1, CFAP410, CHMP2A, CIMIP2B, CLTA, CMTM7, CNPY2, CTNNBIP1, CXCL17, CZIB, DNAAF11, DNAJC4, DPP7, DUS1L, EDF1, ENKD1, ENTPD2, ENTPD3, EYA2, FAAH, FANK1, FBP1, FOXS1, FUT3, FUT6, GHDC, GPR35, HES6, HID1, HNMT, HSBP1, HSDL2, IFI27L1, IL20RA, KCNK6, LENG9, LRRC26, LXN, MAGIX, MED11, MIMS2, MLPH, MRPL41, MRPL52, MRPL57, MTIF3, MYDGF, NANS, NDUFA11, NDUFB1, NME3, NOXA1, NR1H2, NUDT8, P2RX4, PEBP1, PET100, PGLS, PHYHD1, PLEKHS1, PLPP2, RAB17, RNPEPL1, ROPN1L, RPL27A, RPL29, RPS11, RPS14, RPS15, SACK1E, SAP18, SAT1, SCGB1D2, SELENOW, SERF2, SERPINA4, SGSM3, SIDT1, SPDEF, SPINT1, SSNA1, TFPT, TLE5, TMCO4, TMEM101, TMEM250, TOM1, TPPP3, TPT1, TRPM2, TRPM4, TSPAN8, TSPO, USP40, UXT, VPS37B, VWA3A, ZDHHC1
Column: 12859_2019_2654_MOESM2_ESM.xlsx-module_UCEC-Module_27

Genes (83): ABI3, ACAP1, ALOX5, AP1B1, AP2S1, APOC1, APOE, APOL1, ARFRP1, ARHGAP9, ARPC1B, CBS, CCL19, CD37, CD48, CD53, CD6, CHFR, CISD3, CLCN7, CORO1A, COX8A, CYBC1, EMG1, FASTKD4, GADD45GIP1, GFER, GPNMB, GZMM, H2AJ, HLA-DRA, HLA-F, HMOX1, HMOX2, ICAM2, ICAM3, IFI27, IFITM2, IL10RA, INPP5D, ISG20, ITGAX, ITGB7, KCNAB2, LOC102724971, LST1, MRPL36, MT1E, MTMR14, MYO1F, NCF4, NDUFA13, NUDT8, OAS1, OGDH, ORMDL2, PARP12, PCYT2, PLEK, PRELID1, PTPN7, RAC2, RHOG, SLAMF7, SLC2A6, SPIRE2, SPRYD3, SPSB2, SYNGR1, TAPBPL, TIPE2, TMC8, TMEM176A, TNFRSF1B, TRAPPC12, TSSC4, UBE2L6, UQCC5, UROD, VAV1, WAS, ZDHHC24, ZNFX1
Column: 12859_2019_2654_MOESM2_ESM.xlsx-module_UCEC-Module_30

Genes (83): AMT, ANAPC11, ARHGEF16, B9D1, BICDL2, BRD3OS, CHMP1A, COX4I1, COX6A1, CTBP2, CTXN1, CXXC1, CYB561, DBNDD1, DDOST, DHRS7B, ECHS1, EEF2, ELOF1, FABP6, FAU, FOXA2, FOXJ1, GRHL2, GTF2F1, IFI27L1, IFT140, IP6K2, KRT18, LCMT1, LENG9, LRRC61, MACROH2A2, MFAP2, MPST, MRPS34, MZT2B, NDUFA11, NDUFB7, NOB1, NONO, NUBP2, NUDC, OGDHL, PACSIN3, PEMT, PHGDH, PLEKHB1, POLR2F, PPP1R26, PPP4C, PRKCSH, PRKCZ, PRMT1, RAB17, RACK1, RPL18, RPL3, RPL5, RPL7A, RPS14, RPS15, RPS3, RPS4X, RPS8, RPS9, RUVBL2, SCNN1G, SERINC2, SMPDL3B, SND1, SNRNP70, SOX17, SPINT1, STX10, STXBP2, SYNE4, TAB1, TIMM13, TJP3, TMCO4, UBXN1, VANGL2
Column: 12859_2019_2654_MOESM2_ESM.xlsx-module_UCEC-Module_34

Genes (78): ABCD4, ACKR1, AEBP1, AMT, ANTXR2, APBB1IP, AQP1, ARHGDIB, BGN, C1QTNF1, C1QTNF6, CAVIN1, CAVIN3, CD27, CD37, CD4, CD53, CDH2, CNRIP1, DIPK2B, DOK3, ECSCR, EMP3, FAM167B, FBXL7, FES, FHL1, FLT3LG, GALNT16, GGT5, GIMAP4, GNG2, GRAP, HAAO, HLA-F, HOXA10, ID3, IFITM3, ITGA11, KCNAB2, LCK, LEF1, LRRN4CL, LYPLAL1, MAF, MMP2, MOXD1, MRC2, MS4A6A, MSC, MYBPC2, NDN, OLFML3, PLEKHO2, PPP1R18, PRSS23, RFLNB, RGS5, RRAGA, SASH3, SCARF2, SDC3, SELL, SERPING1, SFRP4, SH2D3C, SNAI2, SRPX2, STAB1, TAFA5, TBX2, TGFB1, TIMP1, TMEM204, TMEM88, TWIST2, WIPF1, ZAP70
Column: 12859_2019_2654_MOESM2_ESM.xlsx-module_UCEC-Module_40

Genes (70): ABHD8, ADCY5, ADD2, ADORA1, AGBL5, BOC, C1QL1, CACNG4, CAD, CASKIN2, CBS, CCNF, CDCA5, CHERP, CLDN16, CLDN9, CLIP2, CTCFL, DLGAP3, E2F1, EIF1AD, FSD1, GID8, GLIS2, GPR137, GRIK5, HIF3A, HOXA9, KDM2A, KLC3, KLK5, L1CAM, LMO1, LYPD6B, MAL, MAMSTR, MEPCE, MLF1, MRPL2, NPW, PCNX3, PDXK, PLEKHG6, PRRC2B, PRRX2, REEP2, RNF212, RNF216, RPTOR, SIN3B, SLC22A17, SLC30A2, SLC38A3, SLC44A2, SLC6A12, SPON1, SRGAP1, SUSD4, SYNGR3, THBS3, TMEM121, TMEM164, TNNT1, TSEN54, UCHL1, VAPB, VGLL1, WASF2, YBX2, ZNF135
Column: 12859_2019_2654_MOESM2_ESM.xlsx-module_UCEC-Module_42

Genes (88): ABCA7, ABHD14A, ABHD14B, AGPAT2, ALDH3B2, ANG, APBA3, ATOX1, ATP5F1D, CFAP410, CLK3, COPE, COX7B, CYBA, DCXR, DHRS12, DHRS4L2, DYNC2I2, ELMO3, EMC9, EYA2, FAIM2, FASTK, FBXW4, GHDC, GPS2, GRIN2D, GSTT1, HMGCL, HSPB1, IDNK, IFI27L1, INO80E, LCN2, LENG8, MAP1LC3A, MKRN2OS, MRPL41, MYDGF, MZF1, NAGLU, NDUFA3, NDUFS8, NEIL1, NINJ1, NUDT22, OGFOD3, P2RX4, PEX11G, PHPT1, PHYHD1, PPP1R1B, PPP6R2, PSMB10, RAB17, RAB24, RABAC1, RASSF7, ROMO1, RORC, SCRN2, SEC31A, SERF2, SERINC2, SGSM3, SIRT6, SLC25A29, SLC35A4, SLC39A3, SLC44A4, STX4, SYTL1, TAPBP, TCIRG1, TEX264, TLE5, TMEM141, TMEM184A, TOM1, TOR2A, TRAPPC1, TRPM2, TRPT1, UCP2, UQCC5, UQCR10, VPS28, ZNF688
Column: 12859_2019_2654_MOESM2_ESM.xlsx-module_UCEC-Module_43

Genes (27): ATAT1, CDCA4, CDK18, CRABP1, EPOP, EPOR, FAM171A2, GINS4, H2AX, ILF3, KIF2C, LIG1, MCM3, MRGBP, MUS81, NASP, NRM, NUP210, PIF1, RAD54L, RECQL4, RNASEH2A, RNPS1, SAPCD2, SKA3, TROAP, XRCC3
Column: 12859_2019_2654_MOESM2_ESM.xlsx-module_UCEC-Module_50

Genes (58): ACTR2, ADI1, AP3S1, BZW1, CDC27, CIBAR1, CUL4B, DHRS7, DNAJC15, EIF2D, EIF2S3, EIF5B, EXTL2, GTF2A2, H3-3A, HNRNPK, HOXB3, HSPE1, IMMP1L, ITGB3BP, LEPROTL1, MRPL19, MRPL35, MRRF, MXI1, MZT1, NDUFA5, NIFK, NPM1, NUDT2, OSTC, PCNP, POLR1D, QTMAN, RABGGTB, RNASEH2B, RPL11, RPL22, RPS4X, RPS6, RPS7, RPSA, RSL1D1, SDHAF3, SEC11A, SETMAR, SMNDC1, SORBS3, SRSF1, SYNCRIP, TCEA1, TCEAL9, TMA16, TMEM126B, TMEM41B, UBE2E3, XPO1, ZSCAN9
Column: 12859_2019_2654_MOESM2_ESM.xlsx-module_UCEC-Module_55

Genes (50): ALDH3B1, ARSA, B9D1, B9D2, BRI3, CCDC78, CD14, CD4, CD68, CIBAR2, CIMAP1B, CIMIP1, CORO7, COX14, CSF1R, CSTB, CYBA, DRC10, DYNLT4, ELOB, FBXL15, GSTT1, LAMTOR4, LGALS9, LTB, MAN2B1, MED25, NICOL1, NXNL2, ODAD1, PIERCE1, PLCB2, PPP1R16A, PRKD2, PTGES2, RAB20, RPLP1, RRAD, RUVBL2, SHARPIN, SPMIP6, SRD5A2, TAPBP, TEKT2, TMEM45B, TRAF7, UBXN11, UROD, VAMP8, VSIR
Column: 12859_2019_2654_MOESM2_ESM.xlsx-module_UCEC-Module_60

Genes (55): ADCY6, AKAP8, ALKBH3, ARNT2, ASAP3, BRD3OS, BSDC1, CCAR1, CDIP1, CREBBP, CTSF, DAB2IP, DELE1, DIDO1, DVL3, EMID1, EPOR, FGFR1, GPX7, GSTT1, HDAC6, LDB1, LMBR1L, LSR, LTBP1, LTBR, MFAP2, MLLT6, NCK2, NF2, NONO, NSD2, P3H4, PLXNA1, PLXNB1, PPP1R26, PRR12, PTPN23, PTPRU, RGL3, RIPOR1, RTL8A, SFPQ, SLC7A8, SMARCC2, SRSF8, STAT6, TLE1, TLE2, TRIO, U2SURP, XYLT2, ZFTA, ZNF251, ZNF33A
Column: 12859_2019_2654_MOESM2_ESM.xlsx-module_UCEC-Module_64

Genes (82): ACTR2, APPBP2, ARNT2, ASAP3, ATF2, ATG12, BCL2, BMPR2, CANX, CAPRIN1, CBX3, CCNG2, CDKN1B, CERK, CHSY1, CSTF2T, CUL4B, CWC15, DENR, DLG4, EGFR, EIF4G2, EPS8, FSTL1, GMFB, KCTD15, KDSR, LDLRAD3, LPCAT1, LYPLA1, MAML1, MARCKS, MED4, MINPP1, MMADHC, NCKAP1, NEO1, NONO, PIGY, PKN2, PLOD2, PLS3, PPP3R1, PRIM2, PRKAR1A, PRKD3, RAB1A, RNF130, RNF145, RTN4, SCAMP1, SCYL2, SEC24D, SERTAD2, SETD7, SKIL, SLC16A9, SMO, SPART, STAG2, STC1, TCEAL8, TCEAL9, TCF7L1, TJP1, TMEM263, TMSB15A, TNRC18, TPM4, TRIB2, TSPAN7, TSPAN9, TTC3, TUBA1A, TUG1, TUSC1, TUSC3, VHL, WIZ, YAP1, YME1L1, ZFTA
Column: 12859_2019_2654_MOESM2_ESM.xlsx-module_UCEC-Module_67

Genes (34): ADRA2C, ARHGAP29, BST2, C1orf226, CCDC8, CDH3, CGN, CLDN6, CPAMD8, CRABP2, GRIK5, HENMT1, IGF2, IGF2BP2, IWS1, JUP, KCTD1, KLK8, LAMA5, LDAH, MFSD6L, NEURL3, NKAIN4, NLGN4X, OPTN, PCK1, PPL, RAB11FIP4, RAB34, RASGEF1A, S100A1, SLC16A9, SMIM24, TLCD1
Column: 12859_2019_2654_MOESM2_ESM.xlsx-module_UCEC-Module_68

Genes (99): A1BG, ADAT3, ARFRP1, ARSA, ATP5F1D, BAIAP2L2, BLOC1S1, C19orf53, C2orf81, CCDC24, CCDC85B, CDC42EP5, CFAP410, CLEC11A, COX7A1, CRB3, CST3, CYB561D2, CYBA, CZIB, DNAJB12, DNAJC4, EML3, EXD3, FAAP20, FAM167B, FAM3A, FBXW4, FOXS1, GFER, GPER1, GPX4, HEXIM2, HKDC1, HPCAL1, HPS6, IFI27L2, IFITM3, IFT27, IGFBP7, INAFM1, INO80B, JOSD2, JSRP1, KIF12, LAMTOR4, LIMS2, LOXL1, LTBR, MED11, MICOS13, MRPL23, MUC1, NAA10, NDUFA13, NDUFA2, NDUFAF3, NDUFS7, NNMT, NOSIP, NOXA1, NSUN5, NUDT14, P2RY11, PDLIM4, PEX11G, PHYHD1, PWWP2B, PYCARD, RAB11B, RABAC1, RNF126, RNF207, RNPEPL1, RPLP1, SAT2, SDSL, SEMA3B, SERF2, SFXN3, SH2B2, SIL1, SLX9, SOX18, SSR4, TLNRD1, TMEM129, TMEM160, TMEM259, TMEM53, TNFRSF1A, TNFRSF4, TPGS1, TREX1, TRMT61A, TSSC4, ZDHHC24, ZNF32, ZNF580
Column: 12859_2019_2654_MOESM2_ESM.xlsx-module_UCEC-Module_70

Genes (2047): A2M, ABHD11, ABL1, ABTB2, ACKR1, ACKR3, ACP3, ACSF2, ACSM3, ACTA2, ACTB, ACTG1, ACTG2, ACTN4, ACY3, ADA2, ADAM12, ADAM28, ADAM8, ADAMTS1, ADAMTS12, ADAMTS15, ADAMTS2, ADAMTS9, ADAP1, ADAP2, ADCK5, ADCYAP1R1, ADGRB1, ADGRB2, ADGRG1, ADGRG2, ADGRL1, ADGRL2, ADH1B, ADIRF, ADM, ADORA3, ADRA1B, ADRA2C, AEBP1, AFAP1L1, AFAP1L2, AGER, AGPAT2, AGR2, AGR3, AGRN, AHCY, AHDC1, AHNAK2, AIF1, AIF1L, AJAP1, AKAP14, AKAP19, AKAP8L, AKR1B1, ALDH1A1, ALDH1A2, ALDH3B2, ALDH6A1, ALDOA, ALDOC, ALKAL2, ALKBH2, ALKBH7, ALOX5, ALOX5AP, ALPG, ALPL, ALPP, ALS2CL, ALYREF, AMN, AMOTL2, ANGPTL2, ANKRD30BL, ANKRD45, ANKRD65, ANO1, ANOS1, ANPEP, ANTXR1, ANXA1, ANXA2, ANXA3, ANXA9, AOAH, AOX1, AP1M2, APBB1IP, APEH, APEX1, APLP1, APLP2, APOA1, APOC1, APOD, APOE, APOL1, APOL2, APOL6, APP, AQP3, AQP5, AR, ARHGAP26, ARHGDIA, ARL4C, ARMC3, ARMCX1, ARRDC4, ARV1, ARX, ASAH1, ASF1B, ASPN, ASRGL1, ASS1, ATAD3B, ATF3, ATG4D, ATN1, ATP1B2, ATP5F1B, ATP5MC2, ATP5ME, ATP6V1B1, AVIL, AVPR2, B2M, B3GNT3, B3GNT7, B4GALNT3, BAMBI, BARX2, BASP1, BATF2, BBOX1, BCAM, BCAT1, BCL2A1, BCL2L12, BEX1, BEX2, BEX5, BGN, BHLHE40, BHLHE41, BIK, BIN1, BIN2, BIRC5, BMP7, BMPR1B, BNC1, BNIP3, BNIPL, BOC, BOP1, BSG, BST2, BTBD19, BTF3, BTG2, BTG3, BTNL9, C11orf96, C12orf75, C19orf53, C1QA, C1QB, C1QBP, C1QC, C1QTNF1, C1QTNF3, C1QTNF6, C1R, C1RL, C1S, C1orf116, C2, C2CD4B, C3, C3AR1, C4A, C5AR1, C5orf46, C6orf15, C7, C7orf57, C8orf33, C8orf82, C9orf152, CA9, CABCOCO1, CABLES1, CACNA2D2, CACNG4, CADM1, CADM3, CALB2, CALD1, CALHM2, CALML5, CAMK2N1, CAMSAP3, CAPN13, CAPN5, CAPN6, CAPNS1, CAPS, CAPSL, CARD11, CAV1, CAV2, CAVIN1, CAVIN2, CBLC, CBS, CBX2, CC2D1A, CCDC124, CCDC146, CCDC22, CCDC3, CCDC40, CCDC74A, CCDC74B, CCDC78, CCDC80, CCL11, CCL13, CCL18, CCL2, CCL20, CCL21, CCL4, CCL5, CCL8, CCN1, CCN2, CCN4, CCN5, CCNA1, CCNA2, CCNB1IP1, CCND1, CCNE1, CCNG1, CCNL2, CCNO, CCR1, CD109, CD14, CD163, CD1A, CD200, CD22, CD248, CD37, CD4, CD44, CD47, CD53, CD55, CD59, CD68, CD74, CD79A, CD81, CD82, CD86, CD9, CDC20, CDC20B, CDC34, CDC42EP1, CDC42EP4, CDC42EP5, CDCA4, CDCA7, CDCA7L, CDCA8, CDH11, CDH16, CDH2, CDH24, CDH3, CDH6, CDHR1, CDHR3, CDHR4, CDK16, CDKN1A, CDKN1C, CDKN2A, CDR2L, CDT1, CEACAM1, CEACAM6, CEBPD, CEMIP, CENPM, CENPW, CEP55, CERS4, CETN2, CFAP100, CFAP126, CFAP141, CFAP144, CFAP157, CFAP206, CFAP263, CFAP276, CFAP300, CFAP45, CFAP68, CFAP73, CFAP77, CFAP90, CFAP95, CFB, CFD, CFI, CFL1, CFTR, CHCHD10, CHGA, CHI3L1, CHL1, CHRDL1, CHST1, CHST15, CHST2, CIB2, CILP, CILP2, CIMAP3, CIMIP1, CIMIP2B, CITED4, CKAP4, CKB, CKS2, CLDN1, CLDN10, CLDN11, CLDN16, CLDN19, CLDN3, CLDN4, CLDN5, CLDN6, CLDN9, CLEC11A, CLEC3B, CLGN, CLIC3, CLIC5, CLIP3, CLK1, CLPSL1, CLSTN3, CLU, CLXN, CMPK2, CMTM6, CMTM7, CNFN, CNN1, CNTFR, CNTN1, COA4, COL10A1, COL11A1, COL12A1, COL14A1, COL16A1, COL18A1, COL1A1, COL1A2, COL23A1, COL26A1, COL2A1, COL3A1, COL5A1, COL5A2, COL5A3, COL6A1, COL6A2, COL6A3, COL7A1, COL8A1, COL9A2, COL9A3, COLEC11, COLEC12, COMMD6, COMP, COMT, COMTD1, COPE, COPZ2, CORO1A, CORO2B, COX6B1, COX6C, COX7B2, COX7C, COX8A, COX8C, COXFA4L2, COXFA4L3, CP, CPLX2, CPM, CPNE1, CPSF1, CPXM1, CPXM2, CRABP1, CRABP2, CRACR2B, CRB2, CREB3L1, CRIP2, CRISPLD2, CRTAC1, CRYAB, CSAD, CSDC2, CSF1, CSF1R, CSRNP1, CST1, CST3, CST5, CST6, CSTA, CT45A5, CTCFL, CTHRC1, CTPS1, CTSB, CTSD, CTSK, CTSS, CTSV, CTTNBP2, CTXN1, CUEDC1, CX3CR1, CXCL1, CXCL10, CXCL11, CXCL12, CXCL14, CXCL17, CXCL2, CXCL8, CXCL9, CXCR4, CXXC5, CYBA, CYBB, CYC1, CYP11A1, CYP17A1, CYP2S1, CYP4B1, CYP4X1, CYTH4, CYTL1, CYYR1, DACH1, DACT2, DACT3, DAPL1, DCAF15, DCHS1, DCN, DCXR, DDIT4, DDIT4L, DDX39A, DDX39B, DDX60, DEFB1, DEGS1, DEGS2, DEPDC1, DEPTOR, DERA, DES, DGAT1, DGKG, DHCR24, DHRS2, DHRS3, DHX58, DIRAS3, DKK3, DLGAP1, DLK1, DMBT1, DMKN, DNAAF11, DNAAF3, DNAI1, DNAI7, DNAJA4, DNAJB13, DNAJC12, DNAJC15, DNALI1, DNM1, DNPH1, DOC2B, DOK5, DOK7, DPEP3, DPP7, DPT, DPYSL3, DPYSL5, DRC1, DRC2, DRD4, DSC2, DTX3L, DUSP1, DUSP5, DUSP6, DYDC2, DYNLT2B, EARS2, EBPL, ECH1, ECM1, ECM2, ECRG4, ECSIT, ECT2, EDF1, EDIL3, EDN1, EDN3, EDNRA, EEF1A1, EEF1A2, EEF1B2, EEF1D, EEF2, EFEMP1, EFEMP2, EFNB2, EFS, EGLN3, EGR1, EGR2, EGR3, EHF, EIF2AK2, EIF3E, EIF3G, EIF3K, EIF3L, ELAPOR1, ELF3, ELN, EMID1, EMILIN1, EMP1, EMP3, EMX2, ENC1, ENGASE, ENKUR, ENO1, ENO2, ENTPD2, ENTPD3, EPB41L2, EPHA1, EPHB6, EPHX1, EPHX3, EPHX4, EPPK1, EPSTI1, EPYC, ERBB2, ERBB3, ERP27, ESPN, ESR1, ETHE1, ETV4, ETV5, ETV7, EVA1C, EVI2B, EVPL, EXOSC4, EYA2, EYA4, F13A1, F8A1, FABP3, FABP4, FABP6, FADS1, FADS2, FAM107A, FAM110B, FAM110C, FAM171A2, FAM181B, FAM20A, FAM20C, FAM216B, FAM3B, FAM43A, FAM81B, FAM89B, FANK1, FAP, FASN, FAT2, FAU, FAXDC2, FBL, FBLN1, FBLN2, FBN1, FBN3, FBXL16, FBXL6, FBXO2, FBXO21, FBXO27, FBXO32, FBXO6, FCER1G, FCGBP, FCGR2A, FCGR2B, FCGR3A, FCHO1, FERMT3, FGD1, FGF17, FGF18, FGFR1, FGFRL1, FGL2, FGR, FHL1, FILIP1L, FKBP10, FKBP2, FKBP4, FKBP8, FLNA, FLNC, FMO2, FMOD, FN1, FN3K, FNDC1, FOLR1, FOLR2, FOLR3, FOS, FOSB, FOXA2, FOXC1, FOXJ1, FOXL2, FOXO6, FOXP4, FOXQ1, FPR1, FPR3, FRZB, FSCN1, FST, FSTL1, FSTL3, FTH1, FTL, FUT2, FUT8, FXYD1, FXYD3, FXYD4, FXYD5, FXYD6, FXYD7, FYB1, FZD2, FZD5, G0S2, GAB2, GABBR1, GABRE, GADD45A, GADD45B, GADD45GIP1, GAL, GAL3ST3, GAL3ST4, GALNT14, GALNT17, GAPDH, GAS2L1, GAS6, GASK1B, GATA4, GATA5, GATA6, GATM, GBP1, GBP3, GBP4, GBP5, GDF15, GDPD5, GFOD1, GFRA3, GFUS, GIMAP4, GJA1, GJA4, GJA5, GJB1, GJB2, GJB3, GLB1L2, GLDC, GLI4, GLMP, GLT8D2, GLYATL2, GMNC, GMPR, GNA15, GNG11, GNLY, GOLGA8A, GOLGA8B, GPAA1, GPC3, GPKOW, GPNMB, GPR153, GPR15LG, GPR160, GPR162, GPR183, GPR27, GPR34, GPRC5A, GPRC5B, GPRC5C, GPT, GPX1, GPX3, GPX7, GRAMD2A, GREB1, GREM1, GRIK3, GRIK5, GRINA, GRN, GSN, GSTA1, GSTM1, GSTM2, GSTM4, GSTP1, GTSF1, GYPC, GZMB, H1-0, H1-2, H1-3, H1-4, H1-5, H2AC13, H2AC20, H2AC25, H2AC6, H2AC8, H2BC12, H2BC21, H2BC5, H3C10, H3C2, H3C4, H4C3, H4C4, H4C5, H4C8, HAGHL, HAVCR2, HBA1, HBA2, HBB, HCAR1, HCFC1R1, HCK, HCLS1, HEBP1, HERC5, HERC6, HES4, HID1, HIF3A, HIGD2A, HINT1, HLA-A, HLA-B, HLA-C, HLA-DMA, HLA-DMB, HLA-DOA, HLA-DPA1, HLA-DPB1, HLA-DQA1, HLA-DQA2, HLA-DQB1, HLA-DQB2, HLA-DRA, HLA-DRB1, HLA-DRB5, HLA-F, HMGA2, HMGB3, HMGN3, HMOX1, HOPX, HOXA10, HOXB2, HOXB3, HOXB4, HOXB5, HOXB6, HOXB7, HOXB8, HOXB9, HOXC10, HOXC4, HOXC5, HOXD1, HOXD3, HOXD4, HOXD8, HP, HPD, HPGD, HPN, HRCT1, HSD17B14, HSF1, HSH2D, HSPA1A, HSPA1B, HSPB1, HSPB6, HSPG2, HTR3A, HTRA1, HTRA3, ICAM1, ID1, ID3, ID4, IDH2, IDO1, IER2, IER3, IFI16, IFI27, IFI30, IFI35, IFI44, IFI44L, IFI6, IFIH1, IFIT1, IFIT2, IFIT3, IFIT5, IFITM1, IFITM2, IFITM3, IFT22, IGF2, IGF2BP2, IGFBP2, IGFBP3, IGFBP4, IGFBP5, IGFBP6, IGFBP7, IGFL2, IGLL5, IGLON5, IGSF23, IGSF6, IGSF9, IKBKE, IL10RA, IL18, IL1B, IL27RA, IL2RG, IL32, IL33, IL4I1, IL6, IL6R, IL7R, IMPDH2, INA, INAVA, INHA, INHBA, INHBB, INPP5D, INSIG1, IQCN, IRF5, IRF7, IRF8, IRF9, IRS2, IRX3, ISG15, ISG20, ISLR, ISM1, ISOC2, ISYNA1, ITGA11, ITGA3, ITGA6, ITGA7, ITGA9, ITGAL, ITGAV, ITGAX, ITGB2, ITGB4, ITGBL1, ITM2A, ITM2B, ITM2C, ITPA, JCHAIN, JUN, JUNB, JUND, JUP, KAZALD1, KCNC3, KCNH2, KCNIP1, KCNK15, KCNN4, KCTD12, KCTD14, KDELR1, KIF18B, KIF1A, KIF20A, KIF26B, KIF9, KIFC2, KLF2, KLF4, KLF5, KLF6, KLHDC8A, KLHL14, KLK10, KLK11, KLK14, KLK5, KLK6, KLK7, KLK8, KLRG2, KREMEN2, KRT14, KRT17, KRT18, KRT19, KRT23, KRT4, KRT5, KRT6A, KRT7, KRT8, KRT80, L1CAM, L3MBTL1, LACTB2, LAD1, LAG3, LAIR1, LAMA1, LAMA3, LAMB1, LAMB2, LAMB3, LAMP3, LAMP5, LAP3, LAPTM5, LARGE2, LAT2, LCN1, LCN12, LCN2, LCP2, LDHA, LDLR, LDLRAD1, LDOC1, LEF1, LEMD1, LENG8, LGALS1, LGALS3, LGALS3BP, LGALS9, LGR4, LGR5, LGR6, LHFPL2, LHX1, LILRB4, LIMK2, LINGO1, LITAF, LIX1, LMO3, LMOD1, LOC102724971, LOX, LOXL1, LOXL2, LPAR3, LPAR5, LPCAT4, LRATD1, LRFN1, LRG1, LRP3, LRP4, LRRC10B, LRRC15, LRRC17, LRRC23, LRRC25, LRRC46, LRRC55, LRRN1, LRRN2, LRRTM1, LSM4, LSP1, LSR, LST1, LTB, LTBP4, LTF, LUM, LY6E, LY6G6C, LY86, LYNX1, LYPD1, LYPD2, LYPD6B, LYPLA2, LYZ, MAB21L4, MACROH2A2, MAD2L1, MAF1, MAGEA11, MAGEA4, MAGEC2, MAL, MALL, MAMSTR, MANEAL, MAOA, MAOB, MAP1LC3A, MAP3K12, MAP4K1, MAP6, MAP7D2, MAPK15, MAPK8IP1, MARCKSL1, MARCO, MATN2, MBD6, MBP, MDFI, MDK, MEIS3, MELK, MELTF, MEOX1, MEST, METTL24, METTL27, MEX3A, MEX3D, MFAP2, MFAP4, MFAP5, MFGE8, MGAT3, MGP, MGST1, MIEN1, MIF, MKI67, MLF1, MLF2, MLLT6, MLPH, MLXIPL, MMP1, MMP11, MMP13, MMP14, MMP15, MMP2, MMP7, MMP9, MMRN2, MND1, MNDA, MORN2, MORN5, MOXD1, MPEG1, MPZL2, MROH1, MROH6, MRPL13, MRPL34, MRPL4, MRPL45, MRPS12, MRPS15, MS4A4A, MS4A6A, MS4A7, MS4A8, MSC, MSI1, MSLN, MSR1, MSX1, MT1A, MT1E, MT1F, MT1G, MT1H, MT1M, MT1X, MT2A, MUC1, MUC15, MUC16, MUC20, MUC4, MVB12A, MX1, MX2, MXRA5, MXRA8, MYB, MYBL2, MYC, MYCL, MYCN, MYH11, MYH14, MYH9, MYL11, MYL6, MYL9, MYO10, MYO15B, MYO1F, MYRF, NALF2, NAPRT, NBL1, NCALD, NCAM1, NCF2, NCKAP1L, NDN, NDP, NDRG1, NDRG2, NDUFA3, NDUFA7, NDUFB7, NDUFB9, NDUFS5, NECTIN4, NEFH, NENF, NFIL3, NFIX, NFKB2, NFKBIZ, NGFR, NICOL1, NID1, NIPSNAP1, NKAIN4, NKD2, NKG7, NKTR, NLRC5, NLRP2, NMB, NME3, NME4, NME5, NMI, NMU, NNMT, NOP10, NOP53, NOTCH3, NOTUM, NOX4, NPC2, NPDC1, NPM1, NPR1, NPTX2, NPTXR, NPW, NQO1, NR2F1, NR2F6, NR4A1, NR5A1, NRBP2, NRGN, NRM, NRXN2, NSA2, NT5C3A, NT5E, NTF3, NTM, NTN4, NTS, NUAK2, NUPR1, NXN, NXNL2, NXPH4, OAS1, OAS2, OAS3, OASL, OBP2A, OBP2B, OCIAD2, ODAD1, OGDHL, OGN, OLFM2, OLFML2A, OLFML2B, OLFML3, OLR1, OMD, ORMDL3, OSCP1, OSTC, OTUD5, OVGP1, OXCT1, OXGR1, OXTR, P3H2, P3H3, P4HB, PABPC1, PABPC1L, PABPC4, PACSIN1, PAEP, PAFAH1B3, PAGE2, PAGE2B, PALLD, PALM, PALM3, PAN2, PANX2, PAQR4, PARP10, PARP12, PARP14, PARP2, PARP9, PAX2, PAX8, PCDH19, PCDHB5, PCOLCE, PCP4, PCSK1N, PCSK6, PDCD5, PDCL2, PDE9A, PDGFRA, PDGFRB, PDK4, PDLIM1, PDLIM3, PDLIM4, PDPN, PDZK1IP1, PEBP1, PEG10, PEPD, PERP, PET100, PFDN4, PGAP3, PGGHG, PGLS, PGM2L1, PGM5, PHB2, PHGDH, PHLDA3, PHOSPHO1, PHOX2A, PHYH, PHYHD1, PI3, PIERCE1, PIGR, PIK3IP1, PIK3R2, PIK3R3, PILRB, PIPOX, PITPNC1, PITX1, PKDCC, PKHD1L1, PKN1, PLA2G2A, PLA2G6, PLAAT2, PLAAT4, PLAT, PLAU, PLAUR, PLBD1, PLCD3, PLD4, PLEC, PLEK, PLEKHB1, PLEKHG2, PLEKHG6, PLEKHS1, PLIN2, PLOD2, PLP2, PLPP2, PLPP3, PLPP4, PLSCR1, PLTP, PLVAP, PLXNA3, PLXNA4, PLXNB1, PNISR, PNMT, PNOC, PODN, PODNL1, PODXL, PODXL2, POSTN, POU2F3, PPDPF, PPFIBP1, PPIB, PPIC, PPP1R14A, PPP1R14B, PPP1R15A, PPP1R16A, PPP1R1B, PPP2R2B, PPP2R2C, PQBP1, PRAF2, PRAME, PRDX2, PRELID3B, PRELP, PRICKLE4, PRIMA1, PRKAR1B, PRKCSH, PRMT5, PROK1, PROM1, PROM2, PRR15L, PRR29, PRRT1, PRRT2, PRRX1, PRRX2, PRSS1, PRSS21, PRSS22, PRSS33, PRSS8, PSAT1, PSCA, PSENEN, PSMB8, PSMB9, PSMD3, PSMD8, PTGDS, PTGER1, PTGER2, PTGIS, PTGS1, PTK2, PTK6, PTMS, PTN, PTP4A3, PTPRC, PTPRU, PTTG1, PTX3, PUF60, PVALB, PXDC1, PXMP2, PYCR3, QPCT, QTRT1, RAB25, RAB31, RAB36, RAB3D, RAB6B, RAC3, RACK1, RAD23A, RAI2, RAMP1, RAP1GAP, RAPGEF3, RARRES1, RARRES2, RASD1, RASL11A, RASL11B, RASSF5, RBM24, RBM38, RBP1, RBPMS, RCC1, RCN3, RCOR2, RDH10, REC8, REEP6, RERG, RETREG1, RFLNA, RFXANK, RGL2, RGS1, RGS10, RGS16, RGS2, RHEX, RHOB, RHOT2, RHPN1, RIBC1, RIBC2, RIGI, RING1, RMI2, RNASE1, RNASE6, RNASEH2A, RNF144B, RNF207, RNF212, RNF213, RNF39, RNF5, ROMO1, ROPN1L, RORC, RPL10, RPL10A, RPL11, RPL12, RPL13, RPL13A, RPL14, RPL15, RPL17, RPL18, RPL18A, RPL19, RPL23, RPL23A, RPL24, RPL26, RPL27, RPL27A, RPL28, RPL29, RPL3, RPL30, RPL31, RPL32, RPL34, RPL35, RPL35A, RPL36, RPL37, RPL37A, RPL38, RPL39, RPL4, RPL5, RPL6, RPL7A, RPL8, RPL9, RPLP0, RPLP1, RPLP2, RPS10, RPS11, RPS12, RPS13, RPS15, RPS16, RPS18, RPS19, RPS2, RPS20, RPS21, RPS23, RPS24, RPS25, RPS27, RPS27A, RPS28, RPS29, RPS3, RPS3A, RPS4X, RPS5, RPS6, RPS8, RPS9, RPSA, RSAD2, RSPH1, RSPH4A, RSPO1, RSPO3, RSPO4, RSRP1, RTL8C, RTN4R, RTP4, RUNDC3A, RUNX3, S100A1, S100A10, S100A11, S100A14, S100A16, S100A2, S100A4, S100A6, S100A7, S100A8, S100A9, S100B, SAA1, SACK1A, SACK1H, SAMD10, SAMD11, SAMD9, SAMD9L, SAMHD1, SAMSN1, SARS2, SASH3, SAXO4, SBK1, SCARA3, SCD, SCEL, SCG2, SCG5, SCGB1A1, SCGB1C1, SCGB1D1, SCGB1D2, SCGB2A1, SCGB2A2, SCGB3A1, SCNN1A, SCNN1D, SCPEP1, SCRIB, SCUBE3, SDC1, SDC2, SDC3, SDS, SECTM1, SELENBP1, SELENOP, SELENOW, SELPLG, SEMA3B, SEMA3F, SEMA5B, SERINC2, SERPINA1, SERPINA3, SERPINA5, SERPINB1, SERPINB2, SERPINE1, SERPINE2, SERPINF1, SERPING1, SERTM1, SFN, SFRP1, SFRP2, SFRP4, SFRP5, SFTA2, SGCE, SGK1, SGPP2, SH3BP4, SHANK1, SHARPIN, SHFL, SHISA5, SIGLEC1, SIGLEC10, SIK1, SIRPA, SIVA1, SIX1, SKAP1, SLA, SLAIN1, SLAMF8, SLC10A3, SLC15A3, SLC16A3, SLC1A5, SLC22A17, SLC22A23, SLC25A29, SLC2A1, SLC2A3, SLC2A4RG, SLC33A2, SLC34A2, SLC35A2, SLC38A2, SLC39A14, SLC39A4, SLC39A8, SLC3A1, SLC40A1, SLC44A2, SLC44A4, SLC45A4, SLC4A11, SLC52A2, SLC6A12, SLC6A13, SLC6A8, SLC7A2, SLC7A5, SLC7A7, SLCO2B1, SLCO3A1, SLPI, SMAD6, SMAGP, SMARCA2, SMARCD3, SMC4, SMIM10, SMIM24, SMOC2, SMS, SNAI2, SNCG, SNRNP70, SNRPD2, SNRPF, SNX7, SOCS3, SOD2, SOD3, SORBS2, SORBS3, SORL1, SOX11, SOX17, SOX18, SOX4, SOX9, SP100, SP110, SP5, SPACA9, SPAG4, SPAG8, SPARC, SPARCL1, SPATA18, SPC25, SPDEF, SPECC1, SPEF1, SPI1, SPINK1, SPINT1, SPINT2, SPMIP6, SPOCK2, SPON1, SPON2, SPP1, SPRR2F, SPRY1, SPRY2, SPSB2, SQLE, SQSTM1, SRGN, SRP9, SRPX2, SSBP1, SSC5D, SSPN, SSR4, SST, ST14, ST3GAL4, ST6GAL1, ST6GALNAC1, ST6GALNAC2, ST6GALNAC5, STAB1, STAC2, STAR, STARD10, STAT1, STC1, STEAP1, STEAP3, STING1, STMN3, STON2, STRA6, STXBP6, SULF1, SULF2, SULT1C4, SUSD2, SUSD3, SUSD4, SYBU, SYNDIG1, SYNGAP1, TACC3, TACSTD2, TAGLN, TAP1, TAP2, TAPBP, TBCB, TBCD, TBX1, TBXAS1, TCEA3, TCF21, TCF7L1, TCIM, TCN2, TCTN1, TECR, TEKT1, TEKT2, TESC, TFAP2A, TFAP2C, TFCP2L1, TFF3, TFRC, TGFB2, TGFB3, TGFBI, TGM1, TGM2, THBS1, THBS2, THEM6, THRA, THRSP, THSD4, THY1, TIGD5, TIMM17B, TIMP1, TIMP2, TIMP3, TK1, TKTL1, TLCD3A, TMCC3, TMED3, TMEM100, TMEM123, TMEM132A, TMEM132C, TMEM147, TMEM158, TMEM160, TMEM176A, TMEM176B, TMEM184A, TMEM190, TMEM221, TMEM238, TMEM256, TMEM54, TMOD1, TMPRSS13, TMPRSS3, TMPRSS4, TMSB10, TMSB15A, TMT1B, TMTC1, TNC, TNF, TNFAIP2, TNFAIP3, TNFAIP6, TNFRSF11B, TNFRSF1B, TNFRSF25, TNFSF10, TNFSF13B, TNNC1, TNNI3, TNNT1, TNNT2, TNS2, TNXB, TOMM7, TOP1MT, TOP2A, TOX, TP53I3, TPBG, TPD52L1, TPI1, TPM4, TPPP3, TPT1, TPX2, TRABD2A, TRANK1, TREM1, TREM2, TRIM14, TRIM21, TRIM22, TRIM29, TRIR, TRIT1, TRPM4, TSNARE1, TSPAN1, TSPAN12, TSPAN13, TSPAN5, TSPAN7, TSPAN8, TSPOAP1, TSPYL5, TTC9, TTLL3, TTYH1, TUBA1A, TUBB2B, TUBB4A, TUBB6, TUSC3, TWIST1, TXNIP, TYMP, TYRO3, TYROBP, UBA1, UBA52, UBA7, UBB, UBD, UBE2C, UBE2L6, UBL5, UBXN10, UCHL1, UCP2, UGT2B7, UNC13D, UNC5A, UNC5B, UPK1B, UPK2, UPK3B, UQCRB, UQCRC2, UQCRFS1, UQCRH, URI1, USE1, USP18, USP53, VASN, VAV3, VAX2, VCAM1, VCAN, VGLL1, VILL, VIM, VPS28, VSIG2, VSIG4, VSTM2L, VSTM4, VTCN1, VWA1, VWA3A, VWCE, WARS1, WASF1, WASF3, WDR38, WDR83OS, WDR90, WFDC2, WIPF3, WLS, WNT10A, WNT11, WNT2, WNT5A, WNT7A, WNT7B, WSB1, WT1, XAF1, XBP1, XPR1, YBX1, YBX2, YJU2B, YWHAZ, ZBED2, ZC3H12A, ZC3H3, ZFP36, ZFP41, ZFTRAF1, ZHX2, ZIC1, ZIM2, ZMYND10, ZNF16, ZNF423, ZNF443, ZNF517, ZNF703, ZNF707, ZNF83, ZNF853, ZNFX1, ZSWIM4
Column: 12859_2019_2654_MOESM2_ESM.xlsx-distribution_OV-mRNAs

Paper: PMC6367773 (part 2 of 3)
